Paper: PMC7156056
Gene lists read by software from the paper's tables and supplementary files (Rummagene). Names were converted to human gene symbols, whatever the organism studied; row order is not kept.

Column: pone.0231665.s005.xlsx-Table_S1-Table_S1_Primer_list_of_12_candidate_genes_for_targeted_deep_sequencing
Caption: ZNRF3 –covering the coding region, intron–exon boundaries, and 5′ and 3′ untranslated regions (see **S1 Table**)  Primer list of 12 candidate genes for targeted deep sequencingForward and reverse (5' to 3') primers and product size and PCR conditions are shown in the table.(XLSX)  Click here for additional data file
Genes (12): APC, CCNE1, CDK4, CDKN2A, CTNNB1, MDM2, MEN1, PRKAR1A, RB1, TERF2, TP53, ZNRF3
